Source: Rummagene, which extracts columns of genes from supplementary tables. Genes are given as human symbols even where the study used another organism, and not in the table's order.

Genes (45): SF3A3 HNRNPF HNRNPR DAZAP1 FAM50A RBMX PPRC1 SNRNP200 TET1 CEBPZ CPEB4 SF3B5 ELAVL1 PRPF4 SRSF10 PCBP3 SRSF2 DHX35 SRSF6 HNRNPAB SNU13 SRSF1 RBM3 PHF5A RBM28 RBMS1 SRSF7 SFPQ SMU1 SNRPC CEBPG SNRPB2 NOSIP SRSF3 HNRNPC PABPC4 PRPF3 PRPF8 SNRNP40 CELF5 SAMD4A PPIH DDX23 TRA2B PRPF31
Column: pbio.2002623.s009.xlsx-Fig_1-Fig_1A
Caption: (blue). All supporting data used in the generation of this figure are included in **S1 Data**  Additional data used in the generation of the figures in the manuscript and Supporting Information.Includes raw data for Figs 1, 2, 3, 5, 6, and 7 and S1, S2, S3, S7, and S8 Figs.(XLSX)  Click here for additional data file

Genes (316): H3-3A SUGP2 COG2 SRSF6 MUC1 PHTF1 MTERF2 BCL2L11 IFT43 RBM6 PPP2R1B UBA6 RIMS1 POM121 CPT1B TUFM EIF2B5 PKD1L2 CCDC127 BUB3 ORC5 CDC14A CYBA MSL1 SCN5A PLEKHH2 RANGAP1 CSNK1E PAX8 OAZ1 SLC9A1 LMBR1L NOTCH1 TBC1D8B PML NUP214 TNFRSF10B EBNA1BP2 TJP2 ACTB UBR4 RLF PRKRIP1 ACTG1 PCSK6 HMGCLL1 ZFAND2B PRDM2 HLA-A RBM19 GTF2H2 PGM2L1 PAG1 TMEM25 TMEM35B CDK15 SLC46A1 KLHDC2 GGT7 DLG5 NOL4L ARSD COA7 UBE3C MTMR11 EYA1 SYNPO NPIPB9 NECTIN1 ABCB9 STAU2 FAM220A TNRC18 SPEF2 HMGB2 SRGAP3 MPP4 BTN3A3 PEA15 DDX47 TFAP2A ZNF655 DNMT3A MYO10 TSC1 SLC27A1 UQCC1 TECR GPS2 PDXDC1 PHF12 CNTLN SUPT7L ARID1B MYO7A CYB5D2 PRPF39 MEF2D UBE3B ZNF283 BTN3A2 ZYX ZMYM6 WLS SOAT1 CYB5D1 RELA DDX11 ZFAND1 NTRK2 ZBTB25 PRIM2 LRCH1 CNOT3 HECTD4 HPS1 IP6K2 AURKA ZMYM3 HNRNPC NUP210 ANKZF1 MED12L SIN3B LAMP2 HEATR1 EMSY CTSV ERCC3 APOBEC3F LYST KRI1 ATF7 ZFYVE19 CARF SAMD12 RTKN2 CARHSP1 CISD2 DHPS LARP1B ZSCAN2 TGFBI OSBPL9 RBM5 FAM13A SAYSD1 ARHGEF17 CWC15 AURKB NAIF1 MAP4 TLE1 DGCR8 HP1BP3 FRYL HLA-C PEX2 RECK CDCA7 RECQL5 CREB3L2 EXO1 LYPD1 ELMOD3 NSUN5 MSANTD2 POLR3E WSB1 APOL2 POLR2A SAT1 DDX3Y SCARB1 CEP63 ATF7IP CENPT HOOK2 ULK3 WDR37 SLC38A10 RBM39 PLB1 SSH2 BCR NOSIP PTPRE PTGES3L-AARSD1 TUBA1A BLTP2 SNRNP200 ZEB2 BCL10 TEX2 ABCC5 TMEM201 DPYSL3 CFAP70 PHKG2 PTGS1 RAD51B GANC ZWINT CDK5RAP3 PIKFYVE NDE1 CAPRIN2 PPP3CB GALT ATP2B4 TMEM41B TRIOBP RPS9 PPHLN1 NADK LUC7L IL27 ATG16L2 RSRP1 METTL6 GFOD2 RBFOX2 TMEM185A POLR1C EFHC1 THADA SPOCD1 OAS3 DDX31 CDK10 ANKRD11 EPHB2 STPG1 ZNF511 PFKL BICD1 RNF213 ADGRB2 CDC42SE1 EWSR1 MCTP2 ATG13 RHOF CCDC14 RGS3 BAIAP2 PRKCA BPTF HELZ KLRC3 WDR73 HECW1 ORMDL1 VRK3 MLPH DDHD1 SSH1 ZNF335 JPH2 KLHL27 ENTPD5 NIPA1 MYC PHF20L1 RABEP1 IL31RA MOB3B IFT88 CREB3 OBSCN RPTOR RPL31 PAN2 MRNIP DIDO1 LAMP1 NUP98 CHD2 CNTN5 MTMR1 SNRPA1 LSG1 SLC25A27 EIF4A2 PSME2 SORBS1 RILPL1 KCNG1 RUNX1 CCDC88B NISCH FAM120C WDR19 CSNK2A1 YBX3 MXD1 TRABD2A SHANK2 TRPV6 ANKLE2 ETV7 APEH QKI DNAH11 REV1 ZNF141 NOTCH2 GPATCH2L RBBP9 FHIP2A RSRC2 PDCD2 SHE PEX6 SLC16A3 TTLL5
Column: pbio.2002623.s009.xlsx-Fig_1-Unnamed_8

Paper: PMC5636171
